Paper: PMC11655331
Source: Rummagene, which extracts columns of genes from supplementary tables. Genes are given as human symbols even where the study used another organism, and not in the table's order.

Column: Table10.xlsx-Supp_Table10-Unnamed_2
Genes (34): APH1A AQP1 BPTF CAPN2 CEBPG CLU COL1A2 COL3A1 CPNE3 CREB3 DAB2 DCN DIAPH1 DPYSL2 EP300 FERMT2 FLNA GAS7 HRH1 IQGAP1 ITGB5 LMO4 MAPK1 MMP2 NFE2L2 PDGFB PLA2G2A PMP22 RXRA SNX9 STAT6 TACC1 TCF12 USP9X
